Paper: PMC6360383
Gene lists read by software from the paper's tables and supplementary files (Rummagene). Names were converted to human gene symbols, whatever the organism studied; row order is not kept.

Column: MOL2-13-322-s017.xlsx-Sheet2-Unnamed_1
Caption: HSF1‐mediated genes was indeed downregulated in the presence of bisamide (Fig. S9B and Table **S7**)  Table S7. Trends of HSF1‐mediated gene expression in the presence of the PIR inhibitor bisamide  Click here for additional data file
Genes (95): AAAS, AKT1S1, ATM, ATR, BAG1, BAG2, BAG3, BAG4, BAG5, CAMK2A, CAMK2B, CAMK2D, CAMK2G, CCAR2, COL4A6, CREBBP, CRYAB, CRYBA4, DEDD2, DNAJB1, DNAJB6, DNAJC2, DNAJC7, EEF1A1, EP300, FKBP4, GML, GSK3B, HDAC6, HSBP1, HSF1, HSP90AA1, HSP90AB1, HSPA12A, HSPA12B, HSPA13, HSPA14, HSPA1A, HSPA1B, HSPA1L, HSPA2, HSPA4, HSPA4L, HSPA5, HSPA6, HSPA8, HSPA9, HSPB8, HSPH1, MAPK1, MAPK3, MAPKAPK2, MLST8, MRPL18, MTOR, NDC1, NUP107, NUP133, NUP153, NUP155, NUP160, NUP188, NUP205, NUP210, NUP214, NUP35, NUP37, NUP42, NUP43, NUP50, NUP54, NUP62, NUP85, NUP88, NUP93, NUP98, POM121, PTGES3, RAE1, RANBP2, RLN1, RPA1, RPA2, RPA3, RPS19BP1, RPTOR, SEH1L, SERPINH1, SIRT1, ST13, TNFRSF21, TPR, UBB, VCP, YWHAE

Column: MOL2-13-322-s014.xlsx-Sheet1-Table_S4_Genes_downregulated_by_si-PIR_in_PCa_cells
Caption: respectively to identify downstream genes affected by PIR in PCa cells (Fig. S9A; Tables **[Link]**)  Table S4. Genes downregulated by si‐PIR in PCa cells  Click here for additional data file
Genes (62): ACTL8, AKR1C1, AMDHD1, APOL5, APOL6, ARHGAP29, ARMC12, AS3MT, ATM, C13orf42, C1QTNF5, CAPN8, CCNA1, CDH18, CIMIP2B, CLYBL, CTXND1, DCLK3, EML2, FAM168A, FKBP5, FOXS1, GLB1L3, ICA1, IFI44, IFIT1, JPH4, LASP1NB, LENEP, LIN28A, MCF2L, MCF2L2, MED18, MTIF2, NAA50, NEFH, NTF4, NUDT21, OASL, OTOL1, PAEP, PDGFRB, PIR, PLXDC1, PPP2R2C, PPP4R4, REG4, RSPH4A, SERPINA12, SPATA1, SPRR1A, ST6GALNAC3, SYP, TMED10, TMPRSS12, TRPM3, TSPAN14, TTC33, TUT4, UBXN10, WDR5B, WNT11
